Paper: PMC7109447
Source: Rummagene, which extracts columns of genes from supplementary tables. Genes are given as human symbols even where the study used another organism, and not in the table's order.

Column: fnins-14-00194.nxml--Disease
Caption: for ALS. Evidence of axon pathomechanisms from the genetics of ALS is also accumulating (**Table 1**)  Motor neuron disease-associated mutations and axonal pathologySOD1ALS2SPG11FUSVAPBTARDBPCHMP2BOPTNPFN1TUBA4AANXA11KIF5ADCTN1C9orf72SPASTKIF1AAR
Genes (14): TARDBP, TUBA4A, ALS2, PFN1, SOD1, SPAST, OPTN, CHMP2B, VAPB, KIF1A, C9orf72, ANXA11, AR, FUS

Column: fnins-14-00194.nxml--Gene
Genes (17): AR, KIF5A, VAPB, TUBA4A, FUS, C9orf72, CHMP2B, PFN1, SPAST, SOD1, ALS2, TARDBP, SPG11, DCTN1, KIF1A, OPTN, ANXA11
